Paper: PMC5078608
Source: Rummagene, which extracts columns of genes from supplementary tables. Genes are given as human symbols even where the study used another organism, and not in the table's order.

Column: mmc8.xlsx-Genome-wide_association_study-Gene_s_reported_by_author
Caption: autism, amyotrophic lateral sclerosis, multiple sclerosis, bipolar disorder, depression, and frontotemporal dementia (see also **Table S7**)  Table S7. Newly Synthesized Significantly Regulated Proteins Associated with Some Neurodegenerative, Neuropsychiatric and Neurodevelopmental Disorders
Genes (29): BRD1, DIP2C, EXOC4, GRID1, GRIN1, ITPR2, JAM2, KIFAP3, KIRREL3, LRRC7, LRRC8C, LRRK2, MDGA2, MTHFD1, NEDD4L, NT5C2, NTRK3, PARD6B, PARVB, PJA1, PRUNE2, PTPRN2, SEMA6D, SLC2A13, SNX29, SOD1, STK24, WAPL, WWOX

Column: mmc8.xlsx-Genome-wide_association_study-Gene_s_mapped_by_the_Ensembl
Genes (39): ABCB1, BRD1, DIP2C, DNAJC11, EPN2, EXOC4, GIGYF2, GRID1, HDAC4, ITIH3, ITPR2, JAM2, KIF21B, KIFAP3, KIRREL3, LEMD2, LRRC7, LRRC8C, MDGA2, MTHFD1, NEDD4L, NFATC3, NT5C2, NTRK3, PARVB, PRUNE2, PSME2, PTPRG, PTPRN2, RPTOR, SEMA6D, SLC2A13, SLC39A14, SNORC, SNX29, STAG1, STK24, TIAM1, WWOX
